Source: Rummagene, which extracts columns of genes from supplementary tables. Genes are given as human symbols even where the study used another organism, and not in the table's order.

Genes (10): FOXM1 EZH2 PSIP1 ETS1 E2F7 MYBL2 E2F1 CEBPD BRCA1 E2F2
Column: gkz1046.nxml--E2F3
Caption: number of differentially expressed genes in experiment are 272, 220 and 268, respectively. Table **1**  Top 10 predicted regulators by CIE on tissue corrected ChIP-networkNameFOSL1TP63KDM6BELF3EGR1MAFFFOSJUNBBCL3SMAD3

Genes (10): E2F4 TRIM28 TEAD4 SMARCA4 NFKB1 WDR5 ILF3 SSRP1 MYC TP53
Column: gkz1046.nxml--Unnamed_4

Genes (10): SMAD3 ELF3 EGR1 JUNB KDM6B BCL3 TP63 MAFF FOSL1 FOS
Column: gkz1046.nxml--Unnamed_8

Paper: PMC7145661
